Paper: PMC11489691
Gene lists read by software from the paper's tables and supplementary files (Rummagene). Names were converted to human gene symbols, whatever the organism studied; row order is not kept.

Column: 41598_2024_75250_MOESM1_ESM.xlsx-Sup_Table_S1-Unnamed_1
Genes (381): RARA REL ANKRD55 NEU1 ESCO1 LTN1 CSGALNACT2 ZDBF2 SNAPC1 TXNDC5 KLHL22 SATB1 KLF9 NOCT PLEKHO2 LRCH1 DDR1 RWDD2B CDCA7L LCN12 SAFB2 TXNIP ACOT7 CDC14B XKR8 DEDD2 FAM222A HEATR5A RBSN RTEL1 PREPL SEMA3G DNAJA4 MRPL18 CCND1 CCDC117 RFLNB UTP25 ARHGEF11 SAT2 DCT MKNK2 TMT1A SLC61A1 USP46 VSIR EMP1 DNAJB4 KCTD18 INTS7 ZNF641 DRC4 XKRX C21orf91 PDP1 SCO1 LPIN2 BTBD8 SF3A2 SUV39H1 ABCF1 AKAP7 NAB2 PRKCB HPS5 GDAP1 INTS6L SMPD2 INO80D CPEB2 ZNF565 DYRK3 IFT25 SETD4 GNAI1 C3orf18 LYSMD3 HSPE1 DSEL BTRC ZNF518A NABP1 IFFO2 FKBP5 ATOSB CDKN1A HACD3 CCND3 HSPA1L FAM161B MTMR6 NUFIP2 RRP12 HSP90AB1 GTF2F2 PHAX TEDC1 PLEKHA8 PLK3 DIDO1 CASP8 ZFAND2A AMIGO1 NUDT17 DET1 TNFSF12-TNFSF13 SKIL PATZ1 TSPAN33 ZNF473 BCKDHB ANAPC4 GK SLC5A3 PTPRJ ZKSCAN2 CFAP210 BTBD19 MORN3 RASGEF1B ZNF846 MAN2A1 PACRGL TMEM184C SNX9 ZNF654 TRAPPC2 SPSB1 UAP1 C2CD3 P2RY10 ASB1 CPT2 SLC2A8 SLC27A4 SLC5A6 CUL7 ZNF292 IFIT5 LEO1 NPC1 GPRIN3 ATXN7L3B MIEF1 RAB8B LRIF1 ZNF569 UGCG C2orf68 FAM120AOS ZNF740 TPD52 ARG2 HSPA1A ANKRD18A TNFSF14 HSF5 OSBPL11 SQSTM1 TCHP AHSA1 SH2D1B TMCO6 DXO AEN HPS6 TSPAN3 NME4 RBM15B PDIK1L TRUB1 PANK2 KTI12 LRP11 ZNF165 ZNF417 ZFAND4 SSBP1 TC2N FBXO32 LRRC23 CYP2R1 RBMS1 HSPA6 OSGEP CD84 ATG12 EIF4EBP1 ZNF791 LCMT2 BZW2 TCF3 TARDBP USP36 SF3B4 NUP43 NOC3L PPP1R3B PANX1 TMEM179B GNL1 HIPK3 ZNF891 ZBTB1 ZNF140 NKIRAS1 FDXR RECK ARL4D ESS2 RRM1 ZCCHC12 BCL2L2 PFKFB2 TBP CSNK2A2 LDLR RAPGEF4 AKR1C3 CCNYL1 HERC6 TRIM5 PEX7 H1-2 AARS2 ARHGEF7 CSTF1 SPTAN1 RAD1 TIGD1 GRAMD2B RASSF6 LEF1 FKBP1C UTP3 NKRF DYNC2H1 HSP90AA1 POT1 COG2 IDS TCTN1 SHD OMA1 SENP7 LEPROT SC5D GGACT DEPDC7 ALDH16A1 TET1 MRPL44 TLR7 DCHS1 SMG8 SIDT2 ZNF687 PSMA5 ABCA1 AREG NFKBIE MRPL16 TXNRD1 ADAM10 PPM1N ASMTL ATG2B GPR107 ERGIC1 YTHDC2 MMUT UCK2 NCR3LG1 HSPE1-MOB4 DNAI4 PIK3C2A REST ARK2C ZWILCH PNLDC1 ATG7 NAMPT FGF9 RADX ZNF761 WDR47 HSF2 RNF19B CDKL1 DRC2 RPUSD2 SLC6A6 TUBE1 HSPD1 ZNF222 GTPBP1 USP37 SUSD1 H1-3 ZNF629 BLTP1 DEMA1 ZNF507 EAF1 S100Z IL21R STX5 TNFSF8 LYSET PPIP5K2 YIPF5 SLC25A32 NUP58 UBE2D1 MAP9 CTBP1 CCL20 IL6ST SLC9A1 NFKB1 KLHL23 ARL6IP6 NHERF1 MED17 SLC16A3 HSPA8 CA5B NPAT POFUT2 CACYBP LRRC57 NFYA CHORDC1 RHOT1 SLC33A1 FBXO39 SERPINH1 SRBD1 LIX1L ASTL INIP FBXL19 SMAP2 MOB3A SESN1 ALDH5A1 HPGD SERTAD2 ZHX3 LASP1 EIF2AK4 HSPH1 NASP H1-10 LIN54 CTSF PIP5K1C MED18 NDFIP1 BLM MYCL DNAJB6 PLPP6 JADE1 POLR2A FEZ2 C15orf62 PLD4 ABHD5 EZR ITPR2 TBCC HSPA1B GRPEL2 SAR1B KHDC4 HMGN1 SEH1L NDRG1 ZNF571 YPEL2

Column: 41598_2024_75250_MOESM1_ESM.xlsx-Sup_Table_S2-Unnamed_1
Genes (612): ZFAND2A PLD4 WDTC1 PPM1D CDCA7L IGF2R FOXI1 CD84 NFKBIE REPIN1 RTL10 MILR1 BLM KCTD11 FSCN1 AOPEP MOB3A NXT1 ING1 KLF10 ERMP1 NHLRC3 EMP1 ELL3 EFCAB12 DXO CA2 TRIB2 SEMA3B RDH14 TGM1 NOP56 CYRIA IFRD1 PDE4C SDF2 NPC1 CACYBP PCED1B ZNF740 TRIM69 UGCG DCAF13 ITGA2B PLXNB2 TNFSF14 H1-10 ARRDC4 NDRG1 CBX5 GPR68 VPS35 DSEL CREM SLC16A1 ARG2 NARF PEX11B SMAP2 PCDHGA6 CDC34 N4BP3 SLC22A1 P2RY14 IL3RA TTC32 STIL CLCN6 STX5 CENPA DBR1 CDKN1A CENPL DNAJA4 SMARCC2 ZNF747 ADM NLRP7 BRICD5 MAP1A SKIL CLEC4C SERINC4 BZW2 TEX14 TOR4A GIMAP8 NOL3 ZC3HAV1 CHPF2 NGRN BEND3 RAB8B P3H2 NECTIN3 RCHY1 CDC50A MPEG1 FAM177A1 SLC60A1 MAFF NAB2 ZNF410 TBP NECTIN1 ANKRD37 PTPN7 TEX29 PTRH2 PHF23 IDH2 PCDHGB4 EME2 DNAJB6 HIC1 FGF9 EZH2 CREBZF NABP1 IPO11 NUP58 H2AC20 SOD2 LEKR1 TNFRSF12A RAB43 CTSD KIF23 PCDHGA3 CCPG1 PCDHGA9 NAMPT LYSET SAMSN1 PAPOLG TRAT1 ZHX1-C8orf76 LASP1 RANBP2 PCDHGA8 MAVS SULF2 ADRA2B C21orf58 FADS3 KRT72 JADE1 BEX5 SLC12A3 TOB2 STYX AEBP1 CCRL2 APTX SPATA33 SF3A2 GNL1 ZNF770 CHORDC1 CEP76 LEF1 TYW1B TUBB3 GNAI3 AMMECR1 SELPLG RPGR RTL5 CDC23 PATJ NKIRAS1 PNP APP FGF18 PCDHGA4 TNFSF8 ADAM10 COL1A1 PGF CD74 SYCP3 CDC7 SLC2A9 PNLDC1 GM2A ARF4 SCAPER RFXAP MIS18A FAM8A1 PINLYP AMN1 PCDHGB1 ASB1 NASP HK2 NDEL1 CYB5D1 ST3GAL2 CPT2 STARD5 PDHX PACSIN2 PTK7 GNL2 RIMS3 PDE8A CNIH2 CCNH SLC25A19 FKBP4 NCAM1 SLCO4A1 LRP12 NIPSNAP3A MRPL18 TXNDC5 THAP2 SLC7A5 KCNK5 PFKFB2 SCAMP5 RNF2 PLS3 INTS6L DIDO1 TEX10 NRIP3 ZNF432 SLC1A4 ISM1 ALCAM WNT11 EHD1 CPOX TARDBP SMAD7 SQSTM1 ISY1-RAB43 CTPS1 KLF9 TFAP2E RRM1 TMEM254 PATZ1 CABYR ATG3 MS4A6A GRHL1 IL20RB LDLR RASL11A TEP1 FANCF UBQLN2 TMEM86A HSPA8 SUSD4 PDE4D MELTF DDI2 AZU1 SLC35E2B OLR1 RBMS1 CCT6B TRAPPC1 NANS ICAM1 IFFO2 SLC2A1 H3C4 NAB1 GAN SLC35B1 PTPN13 FTSJ3 JAG1 TCL1A PEX26 CISD2 NUFIP2 VASN CLIC3 TMEM107 ZNF512B ELOC VHL MYB PLEKHB2 ACAP3 KLRB1 GMNN TFRC SKAP2 NOP16 DGCR2 PDE1B TTC14 SFT2D3 ZNF480 HDAC8 TXNIP CYB561D1 DCANP1 TEDC1 ANKRD49 CHP1 MDP1 C2orf68 RBBP5 TMIGD2 FNDC7 DDIT3 NEDD9 TTLL5 HIBADH RARA ATOSB GNA12 CDO1 CCDC183 MYORG ZNF396 GOLGB1 C21orf91 INTS6 PLPP6 PCDHGA1 H2BC11 PSKH1 CACNA1I FAM171B ASTL FCMR ODR4 UCP3 PCDHGB3 H2BC12 TIFAB MLF1 RNF19B CSF2RB LRRC58 RNF139 VEGFA CA5B ZC3H12C CALCRL HSD11B1L RRP12 ANKRD6 SLC17A3 LUC7L3 SESN1 ZMYND10 PCDHGC3 PHLDA1 GZMB PCDHGB2 TIGAR SMPD2 SULT1A3 UBE2E2 STK17A HSPE1 NSUN4 PCDHGA2 HSPD1 DDR1 HMGCS1 NT5DC3 SLC25A33 ZNF687 LPIN2 CSPG5 TRIM5 DYNLL1 PFKFB3 FOXRED1 CUEDC1 ZDHHC23 ZNF280C UTP11 TSPAN13 BCORL1 NDUFAF6 WNT10A PKP2 PRKAB2 SUSD2 ZNF217 YPEL2 PLCD3 RADX PCDHGA5 MARCHF1 SATB1 ETF1 MAPK8IP1 PTS CHEK1 FRMD6 PCDHGA7 DHRS12 FNTB TMCO6 PAPLN PLEKHO2 BLNK PALM2AKAP2 PGM3 RBM18 RTKN2 LRRN1 PRDX1 AHSA1 SCO1 ITPKC PLEKHG2 UAP1 UBE3D GRN PCDHGB7 C1R PCDHGA12 POU5F1B ITM2C ATP2B1 PCDHGC4 FBXL19 ZNF570 OBSCN TPO TNFSF12-TNFSF13 SRP9 NFU1 CDIP1 JMJD6 CTSO CEP19 GPRIN3 KPNA4 NOCT MTFR2 PDSS1 HES1 CCL20 RPL41 LARP1B PGLS WDR47 H2BC5 GTF2B AK3 DDX17 LAMP2 NEK11 TUBA1C USP46 HSD17B1 SNAP47 REL IQCK ZNF507 EPAS1 SLC35E1 LMNA LILRA4 SPATA2L ELK4 PNPLA8 UBOX5 CEP68 KHDC4 FKBP5 NXF1 BRMS1L TTC24 SLA SLC38A7 LILRB1 ZKSCAN5 RABGEF1 OAT MATCAP2 BIK SLC25A45 EHD4 MAP3K21 TRIM14 SERPINF1 PDE4B CKB DEDD2 LAMP5 LHFPL2 SESN3 CPNE7 LAP3 SLC1A5 EIF5A2 AMIGO1 PPM1F TLE3 EFNB2 TXNRD1 ARPC1A RGPD8 LCNL1 HSPH1 MTFP1 KDM5B ANAPC10 SETD9 NFS1 RHEB SPSB1 MCF2L2 NUP43 EPN1 PCDHGA11 SLC9A1 TENT4B FRMD4A PNISR GZF1 BSCL2 BCOR MTX3 SETBP1 LPAR5 KCTD18 SBF1 H6PD UNC93B1 ELL2 FNDC4 IL6ST MROH6 RPF2 YIPF5 PCDHGB5 NETO2 ZNF282 TIAM1 PRX TSPYL5 MYO15A PLCD4 CDKN1B BPGM HEY1 PMEPA1 EFNB1 LRIT3 ASF1A GUCY2D SLC12A6 ZNF624 SMPD3 WDR86 DYRK3 CCND1 PLD6 MKNK2 ZNF527 DUSP22 NOP2 CIITA RNF26 ZNF571 ZNF473 RDH10 ISYNA1 DCUN1D3 PCDHGA10 RCAN3 COX18 FOSL1 GARRE1 ANKRD55 LACTB CPEB2 UNG HSPE1-MOB4 PCDHGC5 MYO19 DHRS7B MED26 SURF2 PCDHGB6 TGIF1 KCNQ3 ABHD5 TSC22D2 SERPINE1 GLUL COA5 ZNF165 MTHFD2 CSTF1 DEPDC7 TECPR1 TUFT1 GAPT RAD51B FAM222A NLGN3 TIGIT WDR73 ZNF195

Column: 41598_2024_75250_MOESM1_ESM.xlsx-Sup_Table_S3-Supplemental_Table_S3_Overlap_between_DEGs_in_CD4_T_cells_of_MF59Flu_and_HDFlu_recipients
Genes (121): NKIRAS1 YIPF5 LDLR FAM222A ARG2 CCL20 CACYBP SCO1 RADX EMP1 RBMS1 ZNF571 LYSET STX5 USP46 FGF9 RRM1 CDCA7L ZNF507 LEF1 SATB1 UGCG RAB8B TNFSF8 MRPL18 CDKN1A NFKBIE ZFAND2A TXNDC5 SESN1 PLEKHO2 KLF9 CPEB2 C21orf91 DEPDC7 ZNF165 KHDC4 PFKFB2 RNF19B SKIL DIDO1 HSPD1 RARA RRP12 PLD4 BZW2 PNLDC1 SMAP2 ANKRD55 NOCT IFFO2 H1-10 UAP1 BLM FKBP5 CCND1 TBP ADAM10 ASB1 ASTL TNFSF12-TNFSF13 AHSA1 WDR47 NABP1 ZNF740 DNAJB6 NUP43 DDR1 ZNF687 CSTF1 JADE1 ZNF473 YPEL2 HSPH1 PATZ1 ATOSB NDRG1 NAB2 TNFSF14 SQSTM1 CA5B MOB3A DEDD2 NAMPT NPC1 CHORDC1 SLC9A1 TRIM5 HSPA8 C2orf68 ABHD5 TMCO6 IL6ST NUP58 FBXL19 NASP INTS6L DYRK3 TXNIP DXO CPT2 REL NUFIP2 HSPE1 LASP1 GNL1 PLPP6 AMIGO1 DNAJA4 HSPE1-MOB4 MKNK2 LPIN2 TEDC1 SF3A2 SMPD2 DSEL SPSB1 GPRIN3 CD84 KCTD18 TXNRD1

Column: 41598_2024_75250_MOESM1_ESM.xlsx-Sup_Table_S3-Unnamed_1
Genes (122): NAMPT KHDC4 FAM222A CSTF1 INTS6L KCTD18 RBMS1 ZFAND2A GPRIN3 REL WDR47 SMAP2 TXNIP SKIL STX5 PLD4 GNL1 NABP1 NDRG1 IL6ST RRM1 RARA HSPD1 DNAJB6 SESN1 EMP1 UGCG ARG2 YPEL2 LDLR FGF9 BLM DEPDC7 C21orf91 FBXL19 RRP12 UAP1 HSPE1 LASP1 TARDBP RNF19B CACYBP DYRK3 SF3A2 ABHD5 KLF9 TBP ZNF687 PNLDC1 HSPA8 SLC9A1 SMPD2 JADE1 ZNF571 CCL20 CPEB2 ATOSB ZNF507 PLEKHO2 NFKBIE DIDO1 FKBP5 CA5B NUP58 LPIN2 MKNK2 NAB2 H1-10 PFKFB2 RADX DDR1 IFFO2 ADAM10 DNAJA4 SPSB1 TRIM5 BZW2 C2orf68 TNFSF14 CDKN1A AHSA1 PLPP6 USP46 TNFSF12-TNFSF13 CPT2 NASP TNFSF8 NUP43 ZNF740 MOB3A PATZ1 NUFIP2 MRPL18 NOCT ZNF165 CD84 ASB1 TXNRD1 AMIGO1 CHORDC1 LYSET YIPF5 TMCO6 ANKRD55 DSEL SATB1 SCO1 RAB8B HSPE1-MOB4 DXO LEF1 SQSTM1 HSPH1 DEDD2 NPC1 ASTL CCND1 NKIRAS1 TXNDC5 CDCA7L TEDC1 ZNF473

Column: 41598_2024_75250_MOESM1_ESM.xlsx-Sup_Table_S4-Unnamed_1
Genes (761): TTC19 ETV7 MOCS1 PYGB SF3B2 LMAN1 RPP21 ARK2N NRIP1 DCP1B ZNF175 ADAMTS1 ZNF592 BATF NANS ZNF581 DUSP28 CASP9 ZNF662 TRAF2 CHCHD7 JADE3 SLC66A2 RASA4B NDUFAF8 ANKEF1 FN3KRP RAPGEF2 RAI1 TSSC4 NLN B4GALT4 PPP2R5B EXD2 NDRG4 FAM89B ATG4B HSF5 POU6F1 KMT2B CCNT1 LCN6 CALHM2 ZFPM1 TSR3 EZHIP DRICH1 TECPR2 TNK2 SFXN3 H1-10 MRPS2 OSBPL7 CTNS PTPRCAP SNURF C19orf18 RNF25 CCR3 ZNF621 MTURN LRSAM1 NPC1 KANK3 NFATC2IP AARSD1 ABCA2 ZNF552 MYO1F SMN2 TWF2 HNRNPLL MAP3K13 MYO1G BEX2 CLN3 MTG1 ADAM23 NR1D1 TSLIG3B ALPK3 TLE5 ATG9B ZNF470 NTPCR SNAI1 PPP1R16B AMIGO2 RABL2A GLIS3 LRRC1 ABLIM2 SSBP4 RPS26 RAP2C FADD MRPS14 LRFN1 PDCD1 GCNT4 SH3PXD2A MLKL ABHD11 ALDH4A1 CLBA1 RNASEK FAM53B NBEAL2 DENND11 CCNP KBTBD11 ZNF81 SECISBP2L CACTIN NEIL2 ZNF185 CAPN15 RNF166 LY6E ELMO2 WDR81 NOP9 CLDND2 EIF2S2 TBCC SEMA4F GZMM RND1 POC1A ADAT3 L3MBTL1 WDR44 NDUFA6 APOBR ZNF655 MTMR4 NACC1 ADCY9 CC2D1A TMEM222 RASSF7 GOLGA8N CTSD RBM42 TMEM14B NDUFS6 SLC38A5 U2AF1L4 TXNDC11 BRICD5 ZNF589 CHURC1-FNTB ARGLU1 C5orf15 HIF1AN CENPB FBXL6 TNK1 VSIG10 NHLRC3 NPAS2 RCBTB1 GGT1 ATP6V1B2 PLEKHA4 BOP1 OSTF1 TSC22D4 ZNF587 GAK ZC3H12C RABL6 PGAP2 VNN2 GABBR1 GAL3ST4 SAYSD1 CTDP1 CENPI GTF3C1 RGS9 ZNF780A KIAA1958 SC5D POLR2D DHX30 PSMB5 ZBTB17 SH3TC1 CARMIL1 PTPRM EIF4ENIF1 DHX34 RIN3 CHML FKBP14 MVB12B MEST LANCL1 ZDHHC9 FYCO1 TCIRG1 CSGALNACT2 SAT2 RETREG1 APTX SETD6 ITPK1 EDAR PCYOX1L SLC25A53 SP2 PLCH2 ATG9A ZDHHC12 ARL10 CD40 MRC2 UPK3BL1 FLCN PTP4A1 U2AF1 TGFB1 HCN2 CBLL1 CGN RABEP2 CYP2U1 ATP13A2 SIPA1 RABL2B HHAT GHITM ADGRE1 LSR BTBD2 BBS5 UBE2E1 DAPK2 ZNF223 RTKN2 CYTH3 BRSK1 CPEB2 PPP1R12C JADE1 ANAPC13 CLSTN3 PGM3 PIGW EIF2S3 EXOC3 SPTAN1 AP3D1 CRTAP PTP4A3 ARFGAP1 GAB1 TLCD2 ABCG2 EPOR GNAO1 SLC22A5 PTPDC1 CMC1 LRP6 ZBTB39 PCSK5 CYBA C9orf43 LYAR GATAD2A GADD45B ZNF263 SLC20A2 ZNF891 TNFRSF13C GNAQ CSNK2A2 FKTN GRK5 ZNF677 MRPL45 ATG2A PLEKHG3 FGFR1 GDPD5 ATP6V1H MARS2 MRPL41 GPD2 MEF2A KCTD21 PNPLA6 NFYA SLC16A10 NUDT7 ANKRD16 SULT1B1 ABT1 ZNF687 BCL2L1 ZNF585A PRKD2 ZDHHC14 SF3A2 NEK10 ATP6AP2 XPNPEP2 NAT1 XRCC2 GDE1 PRKCB STARD4 PSTPIP1 XYLT2 ZNF528 SYNE1 G6PD ZBTB49 CAMK4 TBC1D22A EEFSEC GNL3L SLFN12 MCOLN2 ZNF71 IL20RB CSNK1G2 PDP1 NUDT15 ZNF844 NUBP2 SLC38A9 LIMK1 VAC14 PLAG1 BCL7A DCUN1D4 MIGA1 FZR1 SCRN3 ITGB2 BDH1 GINS2 GJB6 LIN7B SIDT2 SLC23A3 SPTBN5 KIF5A PLEKHB1 PLAAT3 VPS33B ARHGAP10 ZMAT3 PRMT5 BBOF1 ZNF296 BMAL1 DIXDC1 PPT2 USP44 LCAT KLHL3 PRCC PLEKHA5 ZNF200 BRF1 CXXC5 NEFM ZNF561 TBCD NUDT2 DAPK3 CEBPG JUNB RASGEF1A PLEKHG1 RASA4 GRIP1 GALNT8 SIRT3 ELOF1 IMPA2 GDPD1 ARPC1A ZNF518B HM13 ATP2A1 COA8 TEKTIP1 PTPN20 FLYWCH2 RNF216 ACVR1C CST7 POC5 PLXND1 INSIG2 ZNF580 CEP170B KLHDC4 HYI ARL17B SBF1 GOLGA6L10 LRRC37B EDN1 PIAS3 LRRC42 NTHL1 PTGES3L-AARSD1 LIPT1 CDC42EP2 IFT27 SUSD6 WDR89 NCOA7 ZDBF2 WDR35 IER5L SLC17A5 RHBDF2 CHMP1A SLC5A3 MOCS2 DHX38 SART1 YY1 TRIM39-RPP21 RAPGEF6 PCNX3 ZPR1 TOGARAM2 PIEZO1 AGO3 PRMT2IP STK11IP ENOX2 SYNE2 SLC17A3 OCM BRPF1 ZNF444 GID8 MAN2A1 HNRNPA1L2 CXCR3 ADCK2 ZFAND5 TOR2A ZNF506 DDX18 EBF4 B4GALT5 SLC22A15 YPEL4 NCALD PCDHGA12 ZNF623 ZNF586 KIN KCTD15 SLC5A6 CTNNA1 MYPOP TMEM80 EIF4EBP1 ZNF529 NECTIN3 C1orf56 TBCEL CFH PGPEP1 FUS SRD5A1 COPE KLHL17 MAP3K11 PPP1R3E TSC2 DPP7 LRRCC1 PLEKHB2 CIART MRPL50 PFN2 H2AX ZC3H3 TLE3 PHLDB2 BCR RCE1 ALDH6A1 CELA1 MZT2B AP3S1 ABHD12 LGALS3BP PPIP5K1 C1orf174 ZNF10 TEFM EOLA1 SGTA TUBB3 ZNF554 BRD1 BBLN ARMC10 TBC1D19 ZNF235 NFS1 RHOG B4GALNT3 SLC12A6 CCDC141 JPT1 ATXN7 AP3M2 CHPF2 HEATR9 RAP1B ZNF189 MICOS10-NBL1 LYRM1 GFOD1 NUDT14 SCARF1 DDX49 ADCY3 PRR12 FAM50B ZNF285 ZSWIM8 ZNF512 ZFYVE28 PHPT1 ZNF280B PCMTD1 ZNF785 SAP30 XKR6 SDHAF1 DOHH TLN1 SLC25A14 CDKN2A BSG ZDHHC15 PRDM1 SCML1 LPCAT4 NGRN ZNF304 CDIN1 TRPC1 C2orf69 DGKQ CNPY4 FURIN RNF125 UNC13D FICD SLAMF1 NAA60 CGGBP1 MIF PLCXD1 CSF1 SIRPB2 TRIP10 DCAF7 GEMIN4 GOLGA6L9 EVC RRBP1 NUDT3 CARS1 DDX11 MTF1 SLC2A11 CDS2 TRIM44 PABPC1L LRCH4 C19orf12 SCAND1 DCAF16 NUDT4 FAM216A DNAJC1 HEMK1 RNF138 ZMAT1 EIF1AX SFXN2 SMARCD3 ZSCAN25 MTCL3 IRF7 TSHZ1 ZNF154 SRSF6 CNTNAP1 ZNF346 QDPR ZNF549 ZNF469 TRAF7 PADI4 ZNF574 IL10RA NHLH1 TMED4 PSPN LTBP4 PML CCL27 NDUFC2-KCTD14 FLNA TULP4 ZBTB10 ZNF654 GBP5 TBC1D16 DMAC2 RNF113A WNK3 POR COX6B1 ACTN4 FBXW5 THG1L MIS12 AVPI1 SPSB3 CHD6 YIPF6 TBC1D4 PPP5C ZNF319 TPBG CTDNEP1 BRWD1 MAP4 IGF2R LCLAT1 MCRIP1 ATAD3A KIF13B KLHL22 SLC26A2 PRSS23 UQCC2 ARC LRRC75A SERPINE2 YEATS4 SMURF1 LCN10 TCEAL4 TOR4A PPP1R2 DNAAF2 REXO1 HDHD2 GPR83 SRSF8 UTRN PDGFD MDFIC GARNL3 EPB41L3 ARRDC1 LIN7C PDZD4 SYP EVC2 CIMAP1B C19orf47 DNTTIP1 UBTD2 ZNF707 TCP11L2 NLE1 ZFTA ABLIM1 MAVS PHGDH MRPS33 MXRA7 GLCCI1 EVI2A REEP4 BORA ZNF784 PITPNM1 PPP2R2B BCKDHA ZBTB1 DOP1B LLGL2 PAK4 SLC12A7 TBL1XR1 SIPA1L2 PDIA4 ACVR2B COL6A2 DNPH1 RHBDD3 RNPEPL1 UBE2D4 ZNF516 ZNF524 LDAF1 OPA3 ZNF184 SGF29 FAM161B PPP1R3D CHST11 PREX1 GPR135 INPP4A SELP FRMD4B ZBTB26 EPN1 CDPF1 CCDC51 MYO9B NUGGC ZDHHC8 AKAP7 NSD2 TGFBR3 FAM193A IGSF8 SLC25A29 MBTPS2 TMEM38B FAM220A GDF11 POP5 EPN2 ZNF329 LYL1 TCEAL8 MACF1 WHR1 SAP30L HMGN1 AP1B1 CORO1B CITED4 LIME1 AKR7A3 ZCCHC9

Column: 41598_2024_75250_MOESM1_ESM.xlsx-Sup_Table_S5-Unnamed_1
Genes (434): SERPINF2 RHEBL1 TXNDC5 TSNAXIP1 KIAA0232 CPT1A TRANK1 CARM1 DYRK4 ACTR10 PFKFB2 RFX7 PRMT5 GPSM1 MRPS7 LILRA5 CREB3L4 COA1 CDCA3 NPIPB11 KLHL5 ABHD5 KLF2 GZMB ABTB3 ZNF598 BSDC1 ZNF281 CCZ1B SPCS3 GINS1 SULT1A1 TRIM32 PROSER1 HIRA SMAD1 LAMP3 C14orf119 SPTLC3 LRFN1 IFI44 PPP1R8 GLT1D1 S100B C2 SLC24A4 SUCLA2 MESD SERAC1 CYCS PLEKHB2 SP2 COBLL1 CENPU TBC1D8 ABCG1 MRPL57 INCENP TSPAN18 TMEM220 ZNG1A DNLZ TRAPPC13 ALG10B ERC1 SNCA ZC3H8 DUSP23 ADM5 VWA5A SSH3 KLHL20 PXYLP1 BABAM2 PTAR1 REXO1 PLAA ZNF512B VMP1 FCRLA BDP1 CCL4 ETV6 SAP25 DNAAF10 QSER1 CLEC12A UACA SORD LRRIQ3 CA5B OTUD6B CRIP1 SFT2D3 ATG13 GPM6B MS4A4A HHAT FRRS1 CASP8 IL36A LSM6 KRT5 ST7 BAIAP2L1 SUGP2 ATP6V1H CHEK2 JUND ZNRF3 PTGES3L-AARSD1 KAT6B LSG1 NUDT3 PNPLA4 NEO1 ZNF155 PALD1 PMP22 FDX1 GEMIN6 SYNJ1 SNX5 NUDT13 TMEM161B CARD9 MED13L MYADM FAM171B TPM1 FOXP3 ITGAE HEY1 IFT52 TM7SF2 SNRPA GSTZ1 GNAZ PAPLN CCNT2 MAP1LC3B2 VASN SMUG1 ZMYM3 CREBBP AURKB ZC3H4 ZNF768 FBXL17 NPFF RPS26 ANKRD52 MRPL11 KDM4A ZDHHC21 CHID1 CALY ZNF747 THEMIS2 CZIB WASHC4 SPATA20 XCL2 KIF16B SMARCAL1 PRSS53 HEMK2 GPX7 GZMH CCL3 FAAP24 CERS4 CDH1 SIK2 WIPI1 PDRG1 AP1AR SELENOS PUS7L PIP5KL1 FAM174A LPAR3 EIF3CL TTC33 SLC38A5 EDN3 B4GALT4 SORT1 GBF1 FAM222B ATN1 MXD3 LRRFIP1 DNAI2 TCAF1 ZNF582 TGDS PRADC1 GCNT1 SGCB ENPP5 DCHS1 NDUFAF7 MTMR11 TRUB1 CD300A CDC42BPB TRAIP IFT43 LYG1 PRR12 NUTM2B ADHFE1 APOBR IER5 MAN1A1 JUP ING2 NPRL3 PLXNA3 ALS2 APOBEC3H PHTF2 ERLIN2 FNDC10 IRS2 CEP97 NUP188 GPATCH8 NMNAT3 MMS22L ZFTRAF1 ELMO1 ATF6 ZFAND3 IFT22 PLCXD1 PYGB USP35 MORN1 TRAF3IP2 STAMBPL1 AARSD1 MAST4 RBMS1 RCN2 WDR44 F8A1 MED31 NFIC NUP93 ZZEF1 C16orf95 NOD1 RASGRF2 ELOA WDR45B LMBRD2 MED12 LILRB1 PABPC3 FSD1 HBS1L PLEKHA4 CORO2A SSTR3 ZNF473 SYNPO2 FAM185A SLC16A7 FUNDC2 ZNF726 UBE2V1 SLC25A20 CNOT3 TLR4 SPRYD7 POLR1C JUN COX20 FAM43A CMIP SIPA1L1 SPRY3 H2BC5 SNAPC5 SREBF1 RABL2B ABHD1 LRRC3 PARP3 FBXO25 TMEM38B GAS7 LILRB2 ACAA2 CHDH ITGA4 SETBP1 SUSD6 TMEM39B COASY ZBTB49 CORO1C DBI SFXN5 TYW2 ASCC1 SPTAN1 GRINA MT1E CCNI PEX14 DAPK2 ST3GAL4 GARIN4 ZNF177 LARGE2 KATNIP RHOG SLC2A11 MED27 HSD17B6 ABHD4 BRD4 KIF9 RFX2 FAH CETN2 MED18 MORC2 FNTB STX7 NUP58 MIGA1 TTC5 CCND3 PSMB5 MMP28 HYCC2 GATAD2B ARMCX2 SLC25A53 RARA MDM2 DRC8 TRIM24 ZDHHC17 TRDMT1 PKIG IRF4 TSPAN3 ADAP2 SLC35B1 SLC2A6 NUP214 TP53I11 GATA3 MTMR10 ANK1 CTNND1 BCL9 SF3B4 TPGS2 SAXO6 ZDHHC23 MIS18A USF3 BBS5 EIF2AK2 DSN1 TBC1D7 ANKRD50 ABCF1 PIK3C2B PNPLA2 TANC2 ATP9A RAB20 MAP2K7 RNF24 COQ4 TPPP3 MYO5A AGBL2 RAB23 PROCR PRKD2 MSANTD3 PHEX CEP112 PTK7 MTHFD2L UNKL ZNF263 NEFM CHN2 PUS7 AIFM3 PPCDC TTC8 C5orf63 RAD51B ICOSLG FAM168A ADAM12 DHRS11 ZEB2 SLC15A4 MMGT1 ACAA1 ZNF169 BICRA PCNX4 QNG1 KMT2B AOPEP NEDD9 CRAT TIMP1 C2orf66 SEC11C PAWR RRS1 GREM2 NPC2 MMRN1 CD226 WDR35 ARHGEF4 PLAG1 SLC35F3 C12orf60 CENPI
